Paper: PMC10582325
Gene lists read by software from the paper's tables and supplementary files (Rummagene). Names were converted to human gene symbols, whatever the organism studied; row order is not kept.

Column: fphar-14-1154780.nxml--Unnamed_0
Caption: inhibitory effect (IC50) of TBI-166 on the activity of human CYPs is shown in **Table 1**  Inhibitory effects of TBI-166 on human CYP activity determined by in vitro screeningCYP1A2CYP2A6CYP2B6CYP2C8CYP2C9CYP2C19CYP2D6CYP2J2CYP2E1CYP3A4 MDZCYP3A4 TEST
Genes (9): CYP1A2, CYP2A6, CYP2B6, CYP2C19, CYP2C8, CYP2C9, CYP2D6, CYP2E1, CYP2J2
